Paper: PMC13503469
Gene lists read by software from the paper's tables and supplementary files (Rummagene). Names were converted to human gene symbols, whatever the organism studied; row order is not kept.

Column: v1.xml-Table_1-Germline_variant
Genes (11): FH, MAX, NF1, RET, SDHA, SDHAF2, SDHB, SDHC, SDHD, TMEM127, VHL
